Paper: PMC12030007
Source: Rummagene, which extracts columns of genes from supplementary tables. Genes are given as human symbols even where the study used another organism, and not in the table's order.

Column: pharmaceutics-17-00429.nxml-Table_1-Genes
Genes (7): BAX NQO2 HMOX1 CYP1A1 NQO1 IL10 TP53
